Paper: PMC3851584
Source: Rummagene, which extracts columns of genes from supplementary tables. Genes are given as human symbols even where the study used another organism, and not in the table's order.

Column: 1471-2350-14-107-S1.doc-0-Gene
Caption: blindness during infancy or early childhood. Non-syndromic congenital cataracts have an estimated frequency of **1**  Additional file 1: Table S1Known genes involved in congenital cataract. Table S2. Two-point LOD score (> 1) for the microsatellite markers in our previous study on 19 family members. Table S3. Variations identified in 35 known cataract genes. Figure S1. The read-depth distribution of exome sequencing assay. X-axis shows sequencing depth, while Y-axis indicates the percentage of total target regions under a given sequencing depth [22-56]  Click here for file
Genes (34): BFSP1, BFSP2, CHMP4B, CRYAA, CRYAB, CRYBA1, CRYBA4, CRYBB1, CRYBB2, CRYBB3, CRYGA, CRYGC, CRYGD, CRYGS, EPHA2, EYA1, FOXE3, FTL, FYCO1, GCNT2, GJA3, GJA8, HSF4, JAM3, LIM2, MAF, MIP, PAX6, PITX3, PXDN, SIL1, SLC16A12, TMEM114, VIM

Column: 1471-2350-14-107-S1.doc-2-Gene
Genes (5): BFSP1, CRYGD, JAM3, TMEM144, VIM

Column: 1471-2350-14-107.pdf-3-Gene
Genes (9): CRYGD, FLACC1, HSPD1, ISY1, MAP2, PLXND1, TOPBP1, TPRA1, XRN1
